Gene lists read by software from the paper's tables and supplementary files (Rummagene). Names were converted to human gene symbols, whatever the organism studied; row order is not kept.

Genes (701): RFX3 MYH4 HPN SCN8A RANBP2 NOL4 ANO3 MAP3K10 PLEKHA1 CTNNB1 RPRD1B EPHA8 PGLS OTX1 RFPL2 NCAM1 ARHGAP45 RAD51AP2 GRK6 MED6 SP140L BIRC6 GRIK1 GCAT RP1 NLE1 TBXT NTN4 ITGA7 ARFGEF2 GTF2IRD2B MPZL1 RPA1 GASK1A STAT3 GHR KCNA4 SCN4A SLC8A2 TBX21 KIF1C LILRA1 ACSM1 PPOX GAD2 PDILT CSMD1 LACRT DPP9 TRPV3 XIRP2 ZP2 RAPSN CHD9 CNTNAP1 PCSK9 ROR1 LLGL2 ZSWIM8 TSNARE1 OTOP1 DCDC2C SLC4A10 NARF PTAFR FPR1 PDZD2 TNN GARIN4 PIWIL4 AK7 CCDC88C STK11 PDE4A MPDZ RAB35 ESRP1 TMPRSS3 COL6A5 NEK9 RBM46 CIMAP1D KRT4 TTN SAXO6 PI4KA TDRD9 B4GALT1 RP1L1 GATA3 RALGDS LRRTM4 SSC5D ATP1B2 IRF8 SMIM43 TRIM56 RASGRF1 CIDEC COL12A1 RRAS2 BMS1 PAPOLA FER1L5 MTRR ANKRD17 ZNF347 RTEL1 ARFGAP2 ZSCAN2 NFIB CYP2F1 CRAT PPARA CNTNAP4 IL31RA ANKRD65 CES2 TUBA8 BDKRB2 ZBP1 SYT3 TBC1D16 EP300 SLC25A42 MAB21L4 ACOT7 FAT1 GIMAP1-GIMAP5 MUC19 TCF20 OPLAH KCTD15 TSFM MAP3K4 SPTA1 GPATCH2 PSEN1 ADAP2 OBSL1 NPHP4 MALRD1 ZNF91 SLC43A1 PDE7B PPP1R37 RHCG TP53BP2 ADAM12 PKD1L2 USH1C HARS1 CHRDL2 ENTPD1 ALOX5AP PTPN3 RD3 COL6A1 BACE2 WDFY3 SLMAP PAXIP1 LPCAT1 IKBKB ABCC1 DEPDC7 SLC38A10 TMEM130 RFPL4B SYNE1 TG CNTNAP5 SPATC1L PKHD1 VRK1 TMEM255B SETD2 PITPNM1 TMEM100 CALB1 ABL1 SLC2A7 C12orf56 AGXT2 TFDP2 LAMB3 ITGB3 PTCH1 TYROBP ITIH3 COL4A4 NCAPH2 SLC4A1 CXADR TRIL TEK TOGARAM2 H1-6 SELE SH3TC1 CILP RPL26L1 FLRT2 MICU3 AGK NACC2 WBP4 CAPS2 CATSPER3 TNRC18 TENM4 MAPK4 ELMO1 TRANK1 ARHGAP33 HOXB1 SLC6A9 COBLL1 PLG SPATA19 SLC6A13 ANKRD31 UBN1 MYO1D MBL2 MACROD1 C5orf24 NLGN1 ILDR1 ZNF512 EP400 KIRREL1 UNC5C AFDN ZMIZ1 SLC35E1 B4GALNT2 RRP12 GNS FCGR2C CHRND P2RX5 ZSCAN20 PRKCG RTP5 CD80 LILRB4 AHNAK2 DAG1 NAV3 CREB5 CCDC40 ZCCHC8 LSMEM2 HOXC12 CTTNBP2 IKZF3 LMBR1L ZCCHC2 KIR3DL2 DNAH9 NELL2 ITIH4 MUC16 TXNDC15 SNRNP200 COL7A1 DISP2 ABCA7 NDRG4 ARHGEF12 TET1 NEB CDC42BPB TEKT4 CORO7-PAM16 NEUROD6 EML6 LYN ADAMTS16 OTOG BCL9 POLR1E UNC13B ABCA1 FN1 CHCHD6 MLH1 HOXA7 WDR53 DTNB SSTR3 RYR2 ZNF831 OR4S2 AMHR2 NLRP7 CAND2 SCRIB VEPH1 TRIM23 GIMAP7 ABCB1 KRT77 CHIT1 DNMT1 PDZRN4 CNOT3 CCDC81 NAGPA GAREM1 AGAP2 KMT2C NMRAL1 DDR2 NRXN3 PCDHB5 RAPGEF6 CDC73 LYST PTPRD CD82 ZDHHC19 CRKL AXIN1 KCNC2 MYBPC2 ACTN3 PTPN13 SHANK3 PPP1R16B RBSN CUL1 AGO2 KAT6B SLC17A3 LRIG1 SELP MNT PAK5 SETDB1 SLC30A10 RTN2 DOCK1 SEMA6C TRADD FAS ANKRD18B MTCL2 TTLL11 FGFR3 GNPAT ZNF521 SLC12A4 NOP14 OTOF CTNNA2 EBF1 GRIN2A DIP2A SLC15A1 SLC28A3 ARPC1B MAST4 CACNA1C FRAT2 TTBK1 TPBGL OBSCN LRP12 CRYBA4 ANLN ITGAE SLAMF7 UBAP2 ACTR1B SLC8A3 ERBB3 IRGC SLC9A3 TP53 NLRP13 TSPAN18 SLC9A1 MRGPRE MAP2 AKAP6 MCTP1 KCNK9 POLE4 GSDMB CITED2 RNF213 NLRP14 ZC3H11D NBPF4 HERC2 IDO1 GRM1 SHISAL2A TTC12 PZP NCOR2 CLEC4M TMEM131 IL7R SON UNC80 CHST15 BLMH DEGS1 SLC8A1 ABCA13 KIF2B ZNF451 COL15A1 EXOC3L2 LRP1 B3GALNT2 VIRMA NFASC PLXDC2 MYH6 OR10G2 MYBL2 NSD2 SOD2 KMT2D CCR1 GHDC MS4A1 SPATA3 ZBTB42 ABI2 DNAH7 LAMA5 SLC12A9 PPP1R13L E4F1 CSNK1A1L GLTPD2 EHD1 ZNF516 ZNF804A CASS4 TMEM43 NOS1 TRIM3 ADRA1D MTCL1 PATJ KLHL3 PIK3CA CAD LRBA SEZ6L2 OGDHL VIT RIMBP2 PLCD1 AFG2A PRRC2C HMCN2 ATM AHRR ERRFI1 PCSK5 IDUA ARHGAP5 FGF19 ALS2 PLB1 CD247 NCOA6 NBEAL2 COL22A1 BCL2L11 QRICH2 SIAE PRDM9 FAT3 ILK SVIL KLHDC1 DENND4B RNF10 ZNF148 CARD9 SUGP2 DTX4 OR4K17 SLITRK1 ASIC4 OXTR ERCC6 FZD10 FLI1 IFIT1 PCGF2 LOXHD1 RBFOX1 CFAP91 ARPC4-TTLL3 PRLHR LRRC61 BMP10 WNK1 GRK3 TENM3 PODN UTP20 RAP1GAP2 CHMP4C GTF3C1 BLTP1 CCDC185 CNGB1 ESRRG COL6A2 PLD5 COPZ2 CSMD3 OR52E2 CREBBP ZBTB40 DHCR24 IFT140 ANKRD52 GNL2 PDE1C FOXP4 GFPT2 NGRN UMPS WDFY4 UROC1 NMT1 ANK3 TARM1 DPP6 CDH12 MATN1 NEGR1 COLQ PLEKHG2 GRM4 ZNF609 PDZRN3 OR6F1 ERBB2 SOX9 ERN2 WDR72 FBLN1 PLXNA4 OR1C1 PLCH2 PRX CHD7 C6 USHBP1 GDF5 C10orf53 AGRN DIP2C SPTBN5 SIK2 ACE ARHGEF10L ATP10D LUC7L MYOCD CUBN EEF1AKMT3 AAAS BPIFA3 PRKAA2 WIZ DDX60 SLC67A1 ITPR1 NLRP2 TPSD1 NRL IKBKE EPHB1 DLGAP1 DPEP1 OR52J3 ZBTB34 ANO6 TLE6 EPHA5 SPIRE2 ZAN NUDCD3 AP1B1 LMTK2 PTPRF SUPT6H KCNQ3 C13orf42 CMYA5 CLCN2 E2F4 TMC3 ECEL1 UBR5 AKAP13 WDR62 DMBT1 OR6K2 USP46 NSUN3 GOLM1 HADH GNPDA1 PTPRH KLF5 ZNF467 STIM1 DYNLRB2 CACNG8 PLOD1 PRDM2 TJP2 TNK2 RFX4 EYS LARGE1 ARL14EP CRMP1 MTOR MYO15B MYH9 PKDREJ GRHL2 STRN4 TAS1R2 TNFRSF1B NPL NUP188 UBC ZNF445 MGAT4B CHAT VN1R5 TMC1 ZBTB39 FBXL7 SIT1 NTRK3 SLC2A10 DENND1A ITGAD OR14C36 ANKRD36C KAT8 ARPP21 KCNJ4 LRFN5 ABCC2 ATP6V0A4 LRRC55 FSCN1 CSMD2 ITPR2 LMTK3 SH3RF1 MUC17 CSF3R SORBS1 ABTB3 USP34 SGSM1 ZFYVE26 OR51V1 MAX MYO7A STAB2 ITGA8 SHD NECTIN4 VWF IL40 KIT SSH1 PGBD5 SF1 WSCD1 GUCY1A2 LMAN1L EGFR HDAC5 BCAN KCNH6 SNPH OTUD7A CYP4F12 MYH10 FRMPD1
Column: CAM4-13-e6817-s002.xlsx-2S-gene

Paper: PMC11112296
